Gene lists read by software from the paper's tables and supplementary files (Rummagene). Names were converted to human gene symbols, whatever the organism studied; row order is not kept.

Genes (1043): TNNC2 SFMBT2 DGKZ AKIP1 ZC3H6 GDPD1 AMIGO1 USH1C S1PR2 DOCK11 MBP TBCE EPHB3 LASP1 GRAMD4 ABHD3 PPIL3 PRPF39 TOB2 ST8SIA6 DCAF4 NFATC3 CCDC149 DHX16 EDN2 WDR17 CDC42EP1 RRM1 NAGPA MTHFD1L POLR2F KANSL3 KCNJ16 TIAM2 ARHGEF5 BBOX1 PDCD6 ADRA1B ETNPPL PPHLN1 H2AC1 CAPN1 MYOC LMO2 ADAMTS1 FGFR4 EXOC3L4 ALDOC TSPAN8 TMPRSS15 ME3 VGLL3 XPO1 MAGI1 TMED1 GXYLT1 GLDN CD59 LPCAT1 PPCS FABP7 LRRFIP1 G2E3 RHOV IFI44 GLB1 SNX25 ACTC1 SORBS2 SCML2 KLHL41 GAS2 ARHGAP42 HNRNPUL1 BRD9 GSN RASSF6 COQ5 COASY DHFR ADAM33 RASL11A FNTA MEIS1 MED17 B4GALNT1 GAPDHS RHOBTB1 ARSI ZBED4 TCF7 CFAP36 ISM1 CPAP DNAAF4 SRL BSCL2 TMEM154 RBMS1 PSPC1 STK38L MGAT4A RIPOR3 EGR2 TET3 AUP1 ITGA6 FDPS ATP2A1 PLA2G1B EVA1C LMNA PXMP2 LAMC2 SLC51A FILIP1 ZEB1 TTC28 ENPP1 PCYT1B BMPR2 TXLNB NIBAN2 PDGFRL ZPLD1 SEMA3B DAAM1 GFUS SULT6B1 C1QL4 OXR1 LTV1 PRKCE ETFBKMT SAMD9 IER5L FMN2 SESTD1 SENP8 PI16 ACVR1 NR5A2 ERN2 CACNA1E BIN2 PPDPF PFKFB2 CFH PNPLA8 LDB1 LYST LAMA3 SIPA1L1 HSPA5 KCNQ5 PTGES MAPK10 LATS2 TCF25 SLC2A9 SLC26A6 KIF23 ACSL1 CAMSAP2 CCDC71 SLCO4A1 PAX6 DIO2 ENKUR CLIP2 CCDC3 NEK6 PANK2 ADI1 LIG4 RIPK2 DPYS HDAC1 CSTF1 CACNA1C SLC28A3 ALDH5A1 ABCD1 TP53BP2 NDNF GASK1A ELF3 UVSSA KCNMB4 GNE KIF1A CARMIL1 DUSP6 KMO DBN1 NR4A3 NARF PLB1 DRC4 BACH1 PFKFB1 ARHGAP18 ACTR2 CLEC11A RBBP4 REV3L SLC13A5 FMO5 AGRN AMBP SRSF4 RASD1 YES1 P2RX7 TUBGCP5 GMPS RGS5 LPAR6 FOXL2 HSD17B2 SNTB1 TGM1 ZNF541 ZBTB16 HJV ACTR10 PDLIM5 SULF2 KCNIP1 EPHX2 GALNT4 CMTR2 DEF6 FBLN5 SERPINC1 LRIT3 WNK3 ABR MOCS1 ACTR8 ELL METAP2 APBB1IP CACNA2D1 PDE1B NT5C2 THBS1 SIRT6 SPDEF ARIH1 EMP2 MACROD2 NNT PIGK WDR75 CYB5R3 ERCC3 TSPAN7 CBL RNF20 PPIC MET TMEM119 KIRREL1 MYO1F TRAPPC1 FOXD3 SLC16A10 SPRED2 RASSF10 PDE4DIP EXOC3L1 ETV6 ANKDD1B HPGD TLE3 PC PRKAG2 ARHGAP12 IL13RA1 WEE2 SOX17 HAUS6 MED1 EN1 TUBA1C ASPG SLC4A7 MAP1B GRM2 NFASC ENO3 ITPR3 ATXN1 TMPO THBS4 SLC27A4 CSF3R WDR90 ADCY6 ASH2L MYO9A TACC1 ZNF91 APOH ACOT7 CBFA2T3 DPYD PRMT7 PDE2A BTG4 APCDD1 ELOVL6 REEP6 RYR2 NDC1 COL5A1 NEK1 CILP SLC22A2 KYNU DRC7 GPNMB PHC2 NGFR SRFBP1 RAB33B MYOT PIP5KL1 PDE6H PCDH12 UCP1 COL9A3 PTEN HSPG2 KLHL22 COL6A6 S100P POGZ PDZD8 RNASET2 FAM20A GLMN TMEM125 ULK1 PRCC PRKCH COL5A2 MAP7D1 FNDC1 GSTT1 STX11 PHOX2A FBXW8 CDH12 RTF1 KCTD6 LZTS1 C1QL2 MNX1 CSK SYNE2 LSM14B KNG1 LRCH1 APEX1 LAMC1 EFNB2 LUZP2 PALS1 ITIH2 BABAM1 HMX2 SKIC2 DDX5 CYSLTR1 DPH2 SEPTIN9 KRT8 TLL1 COL6A1 PDIK1L PTPRS IL1R1 MEOX1 TMEM205 CORO1A ODC1 EMILIN2 HPS5 SLC9A1 CEP68 GJD3 PDE9A PRKCB ANAPC5 CAP2 CEBPA PARP14 LAMP2 TP53INP2 KDR BLVRB FRY NUB1 FRMD4B HEBP2 OTOS F2 ERP27 PRXL2A NFATC2 PCP4L1 VAT1 SSTR2 GTSE1 WDR43 OBSL1 NPEPL1 SLC45A2 BHMT TRMU PBX1 RILPL1 SCAMP5 ZBTB12 MKX FIG4 ARHGEF7 PDCD4 POLM SNX27 DIAPH3 IRAG2 ABCG8 COL4A6 AMT CEP120 HELT ANGPTL1 HMG20A PRDM15 YJU2 EGFL7 DSTYK COX4I2 SLC7A10 CD68 FGA ZNF622 SLC16A1 HDAC9 DLG3 PPME1 MELTF IL17RE SLC9B2 TUBA1A DACH1 KLF5 CDH17 ZBTB14 DDR2 RIPK4 SLAIN2 IMPA1 UTP20 MLANA DCLK3 TMEM231 SLX4 TDG CALM2 GTF3C6 CKAP4 CMBL NFU1 PHF20 NCKAP5L RRM2B PPP1R14B COL20A1 CC2D2A PCK2 TYRO3 CAPN2 CPSF1 ARHGEF25 TTYH2 CCNG1 TCF15 SPAM1 KLHDC7A SUSD2 PTPRR SEMA5B TRIM25 PCDH17 USP25 ABCA1 DNAJB11 GRHL2 CYFIP2 CRLF3 PCK1 ACOT11 RGCC MEF2D ANKRD10 CHRND AVPR2 GFI1 ISX AS3MT CDKN3 RBMS3 MOG PRKG1 POLR3D EPHB4 GBX1 SLC16A6 MUC5AC GALC ARAP3 ECI2 GRB14 TMEM54 EPHB1 SDHD IRF6 TANC2 DCAF7 MCTP1 DSN1 SOX9 NPBWR2 IGSF9 SLA2 SNX16 ETNK1 OLIG3 LAMB1 AKAP13 ARAP1 SMARCC1 NIM1K KRT18 SDR42E2 CBFB ADRA1D SLC22A7 SEL1L3 GABPB2 ZNRF2 CLIP3 SCGN MICALL2 PHLDA3 ZNF711 MOB4 SH3KBP1 SAMD3 GGA3 ERRFI1 WDR27 NSL1 BLTP3A CLDN18 NIPSNAP1 HNF1A CYP27C1 TEX2 SEPTIN12 FMNL2 THEM4 ITGB3 CCDC18 FBXO25 THAP12 PGGHG SARDH INTS2 RHEB NSG2 PRXL2B E2F4 MND1 SMOC1 AKTIP EPHA5 ERBB3 PLPP3 VPS33A TECTB TTN CPED1 PABPC4 ADGRL2 PLXNA1 EED CCN6 SLC26A1 SLC35A3 JARID2 MAML2 ARMC9 ZCCHC14 NETO1 POGLUT1 KAT2A SAT1 CIDEC MTSS2 MAP1LC3A ABCD2 GNB1L BLVRA COL4A2 MGAT4C SALL3 EMILIN3 TSPAN33 BTD ARMC1 RUNDC3A NELFE ABCB1 MSI2 RXYLT1 SELL FTCD CLDN3 PGBD3 SEPHS1 FGD5 BCAN CREM ELP5 RNF213 EPHA7 RRAS PLXNB1 GNB2 RAB35 GJB1 NRN1 TAL1 PKDCC MALT1 ADAP1 COL6A2 PDGFB CD83 CTSH RAB11FIP5 SLC16A3 AADACL4 UNCX LRBA PITPNM3 GLB1L2 GAMT RCC2 ECEL1 ENPP2 TARDBP KANK1 GPRC5C COL1A2 MAPK13 RXRA DOCK9 SPTBN2 SLC7A8 HACD3 HNRNPR SMTNL2 PAH OTOP2 MRC1 IKZF5 BYSL VWDE PKLR SLC11A2 HDDC2 RIOK3 DVL2 SIRT3 DPM3 ADHFE1 ANGPTL2 UROC1 GGA1 TUBB6 SHISA4 F7 PLD1 HPS1 HYKK MYL3 MTDH TBC1D7 IRAK4 TBXAS1 ENC1 LIN9 TMEM51 HNF1B PNISR SOX8 CHL1 FAM234A SLC38A8 COL12A1 ACO1 PIGL CDCA7 PHB2 SET NAV2 PTCHD3 TMEM109 YTHDF1 SLC35F6 EML2 ARHGAP21 NOL6 HHEX DMRTA1 TGFB3 GTPBP4 MYOG RAB38 VWA5B1 RNF220 NR2C1 SARS2 HDAC2 CLDN4 MCOLN1 TRIB1 PRPF38B INO80 ADD3 TNS4 ECRG4 SAR1B CAMK2D PUM3 UBE2O EFNA5 GNAQ PODN SLC35D2 H1-0 AKT3 GPSM1 MEIS3 TRPM2 FBXO32 SLC35F2 MAPKAPK3 CTNNAL1 S1PR5 CRHR2 PPP1R9B MOCOS BIN1 MSRB3 MSS51 BANP THRAP3 CFI GPAT2 CALR RGN SUFU CHST2 BCL9 GRM7 AFG2A BRI3BP IDO2 TMEM38A GLRB CCDC125 RFXAP DFFB CHCHD10 UBA3 RNF151 COL1A1 ITPKA IGFBP4 CYB5R2 BCAT1 R3HCC1L NECTIN4 SEMA3D CCNB2 MSN PRKCA MEF2C ABAT PDE7B NSUN7 SEC62 ITPKC TPCN1 HNRNPH1 HTR3A PTTG1 DPP6 LRRC15 MSI1 RCN3 LMO1 TTPAL GSTO1 ERFE WIZ TPCN2 CEP164 TLNRD1 IRX1 SEPTIN5 PLEKHA7 AKR1B1 MAB21L2 HSH2D ADAM10 STAB1 DPEP2 GCFC2 MPP1 PLCH1 PLCL2 AGT KAZALD1 FPGS RAP1GAP2 POFUT2 UPB1 PLPPR1 TUBB ASB11 PRICKLE1 STARD10 TAF15 L3HYPDH OS9 SLC39A3 POC5 ACVR2B RPUSD1 PPM1H TNS1 RBM22 LEPROT H4C1 RAPGEF2 CACNA2D4 RABAC1 TNS2 CASK ABHD12 NQO1 PAN2 CLDN19 NES GSDME PLCD4 AMDHD1 MEGF8 ARRDC3 ZNF484 ANXA1 CLIC5 GSR SDK2 IL15 HIBADH SKAP2 CALU RAB3A BMP2 MTMR7 ANK3 CYTH3 NXPE3 NKX1-2 ROR2 STK16 KLHDC1 RIN3 ABCA4 NUP54 RFC2 AFF1 PRSS35 FYN PRKCSH PDCD2 ITGB1BP2 HERPUD2 JUN ALDH1L1 DHRS3 VWA5A SP5 GTF2IRD2 SLC39A9 SLC47A1 ASB9 ZHX2 MED6 ILK SERPINA1 SOWAHC C3 SSTR5 METTL25B ASGR1 CDX1 MGST2 ZNF385D OAZ2 PRKRIP1 AKT2 LRP1 GNL3 ZNF729 TESC PYGL ARHGAP45 LYL1 TM6SF2 DYSF SYNGR1 EXOC8 DSP KRT4 SAXO6 CTCF NT5E SPARC SHE RHOA G6PC3 DGAT2 TPGS2 AKAP12 TMEM223 ECE1 BRAT1 FAM162A MMP13 MPP7 CTNNB1 NEU1 SEPTIN7 WDR70 SCARB1 ALAD ZSWIM6 TLX1 PLBD1 HESX1 ETV2 TAPT1 TMEM132D TYMS RGS1 CYP46A1 HGF FSTL1 CTHRC1 MYO5C HPSE GLIPR2 STK3 PTPRG OBI1 FHDC1 SMC1A AMN LAD1 MYH10 COL4A1 SLC25A24 RPS16 NRBP2 CAVIN2 ANKH H2AX PRKG2 SLC35D1 SDHAF1 TENT5A REL NT5DC2 SRPK1 OTOP3 PRRG4 PNP BAX TBC1D16 PPP2R3A FSD1 CDC37L1 VRK1 RNPS1 CREB3L4 PALM2AKAP2 DBF4 GAL3ST2 GNPAT CERS2 PRELID3B KCTD12 N4BP3 PDLIM4 JAK2 LNX1 PPP1R3G HAND2 FGB SAMD1 NECTIN2 SMURF1 SSU72 PRPF6 FETUB CENPI ZNF830 ACY3 ARL6IP1 SLC4A11 FGL2 PDXP FOXO3
Column: 12864_2025_12220_MOESM1_ESM.xlsx-Table_S2-Gene_Symbol

Genes (601): BDH1 ECRG4 ERGIC3 PARP14 SUZ12 AACS COL6A3 RAMP1 CLIC5 MYADM LIG4 ANP32B VCAN KRT18 NFKB2 DDIT4L MDM2 HBP1 NFE2L1 F8 DHH KCNK18 SACK1F ARRDC2 AMPD1 LCTL CHAF1B SQLE PRKD2 JCAD TAGLN SLC35E1 MYOF BPGM MYOC PCGF5 DHRS1 TC2N MPDU1 MTFR2 SDS CCR6 APOH TM7SF2 GABARAPL2 SLK PCYT1B SLC25A30 IFFO2 PKLR ABHD5 CASTOR1 ZCCHC14 LGALSL R3HDML CYTL1 PDGFB LIMK1 TNC ATXN1 SIRT3 ZNF618 CDX4 CIDEB EPHA7 COX11 CD59 CCNG1 MYO7A DAW1 HMGCS1 KCTD1 E2F8 TAF2 C1QTNF5 PADI2 AGAP1 CFI CAVIN1 STXBP1 DCN LSS RGS1 FZD5 MSMO1 SUV39H1 MAFK CEP55 MYOM3 TM4SF5 DUSP14 MTHFD1L DCTPP1 B4GALNT2 NUDT1 CALCRL CP MVP RPN2 KCTD12 TRIB1 LAMB3 CILP2 TMBIM1 FAXDC2 KIF4A REL MCAM PPM1K PPRC1 CD68 PDCD4 DEF6 MLLT3 DUSP8 TCTN2 VAMP1 TGM2 FBXL22 PALD1 CFB BCL2L1 DENND2B SLC39A4 SESN2 CCNB1 ASB2 SLC35D1 VDAC2 LTBP2 NCEH1 OTUD1 CYP51A1 ANXA2 TAF15 CD40 SLC4A4 ADCY2 WDFY4 SCX C4B PDE2A MPZL3 TM4SF1 PRKACA ALKBH1 EMILIN3 MALT1 IKZF3 KDSR JARID2 SINHCAF FBP2 CTSA ERRFI1 GJB1 NEURL3 PDLIM2 IL22RA2 FSTL3 PLCB1 DDX11 FLG ADK PEX1 TRIM2 PAICS CLU THBS2 SMTNL2 KLHL41 CERT1 KCNA7 STAT4 TMPRSS15 SOWAHC ARGLU1 FBXO43 SOCS3 TLCD3B CBX7 ZNF541 LAMP1 LRTOMT ETNPPL GSTO1 TLK1 TMEM255A DYSF SC5D SMYD2 SATB2 D2HGDH FGFBP1 BBC3 MCM10 RNF24 CFAP91 POPDC2 LIM2 CHKA KPNB1 CIT CRHR2 TPPP3 ANKRD26 THNSL1 JAG2 ZNF598 SMCHD1 FMO5 F5 MMP13 COL8A1 GCDH CHRNB1 CHRNG ST3GAL4 IFT25 SPATA4 ENOX2 CYSLTR1 MMP19 MUC5AC BCL3 ASB16 PPM1G INTS6 TMEM150A LMNA FAM3C VDAC3 MAPKAPK3 SERPINC1 DENND4A BBX JUND CPE GLOD5 ACER2 PDLIM5 GLI3 HEBP2 CSGALNACT2 USP12 PRIM1 CBX1 MSRB3 CTRL AFAP1L2 TECPR1 TBC1D31 PPP2CA GPX3 CAPN3 PCDH8 FZD3 TENT5A CCL19 POFUT2 CCDC40 ZMYM4 ERFE GART CD209 TRAM1 P2RX3 SPON1 CEACAM1 GAB1 NSL1 CFH SWAP70 STRC HAVCR1 PXN UGT3A2 PIMREG TNFRSF1A GAS2 RYR2 LPAR3 DKK3 VGLL3 GRB14 GAPDH ADAMTS1 STAP1 C2CD4C FAM167A GLDC ZUP1 PRKG1 NNT BMP3 GLIPR2 LSP1 SAMD9 QRSL1 CLSPN ZCCHC9 ABTB1 PFAS VWA1 FANCI TLE5 SCG5 RPL3L KIF16B EHD2 THBS1 LNX1 UPP2 IGDCC4 SSPN LIG1 GREB1L TSPAN7 CALR CCDC80 SF3B3 KANK3 RASL11B BLVRA SLC18B1 EPDR1 SIK1 SLC2A4 ATG9A GMPR CDC45 MAPKAPK5 SERPING1 G6PC3 MACROH2A1 GPX7 DHCR24 ACSS2 POLR3GL STARD13 PCK2 WDSUB1 DDIT4 RAD21L1 FAM91A1 RND1 TBC1D2B PARVB SLC47A1 SNX16 MOCOS RGS2 DACT2 CPNE4 THSD4 LGALS8 TSPAN8 PRPF39 SDHB EEF1A1 GRB10 MCM3 ACY1 PFKM HAO2 ZFYVE9 XRCC5 PM20D2 TLE1 LRRC3 TNNI1 DSCAML1 CGN RHBDF1 PNPLA6 ATF3 POPDC3 PPP1R10 DHRS7C TMEM120B GEM SLC25A36 NECTIN2 PRELP RENBP CTSH RHOU IFI44 ATG16L2 FOS ATXN7L2 EBP SGK1 STMN4 FDFT1 PTCHD3 STRA6 LRRC19 NAGA GOT1 DUSP5 SYT1 CYP46A1 TRIB3 COQ8A IMPA1 CHRNA1 FDPS F2RL2 ALDH1L2 CTNNAL1 STS FKBP10 TARDBP EVA1C PHOSPHO1 NSDHL DDIT3 RB1 HOMER2 RAPGEF5 TNFRSF6B KIF1A ACTA2 SCN2B NETO1 STAT6 UGP2 GRN GPC1 PNP FAM222B IL13RA1 PRKCQ CSRP1 ALPK1 KIF20A MCPH1 DHPS CCN1 SPATA1 FNDC1 PRKCH ATOH7 PRSS35 G6PC2 COL9A1 USP6NL HLTF HMGCR CYB5R3 RRBP1 UXS1 SET SUSD6 PI16 BDH2 TMEM43 ADGRL3 FOSL2 ADGRG6 BCL6B RECQL4 BZW1 CASZ1 DUSP2 IER3 SLC41A3 MYOT SCG2 SRP72 EGR1 MASP1 ESM1 OLFML2B CMBL H1-0 C4A RYR3 MMP9 TTK ACMSD COL8A2 RIF1 EMILIN2 KANK4 PLEKHN1 FPGS SLC39A1 ANK3 PRPF38A TUBB MGST1 BTG3 PRDM1 COL1A1 IRF9 RBL2 GYS2 BCL6 PUM2 SOX4 ADAMTSL1 ADSS1 OSBPL11 PINK1 CREM PLXDC2 ANXA6 FOXO3 LEP FGF1 MPEG1 CLEC18A LARP4 PAH GORASP2 DERL2 SLC16A3 SCUBE2 SNX14 TMEM179B PLB1 RRAD GADL1 CD86 DTNB DHCR7 COL17A1 MRPL57 RGS16 COLGALT2 PTH1R HYAL2 C1QL4 OTC MRTFB CD247 ITIH3 GLS TRIL NPNT CEBPD NANS CAND1 PLAT TPD52L2 HUNK APAF1 VKORC1 SLC46A2 OSGIN2 EXTL2 HMMR LDLR DCLRE1A MYBPC2 RFTN2 TSPAN11 RORA RNGTT MEDAG ADGRG2 PPAT HTRA1 SH2D4A EMILIN1 PECAM1 DUSP3 SLC51A NR4A1 ATIC POLD1 FMNL1 RPS16 PTPRN REV1 DRC7 SLC43A1 PHLDA3 MB21D2 METRNL CHGA PBXIP1 DMPK SLC26A3 PRXL2B ADAMTSL5 MGST2 TIMP3 VTN PRDX6 AMDHD1 SUCLG1 HLF NMS TNXB YTHDF1 GALK2 LRRN1 NUDT6
Column: 12864_2025_12220_MOESM1_ESM.xlsx-Table_S3-Gene_Symbol

Genes (796): RAB38 SLC26A6 DOCK11 CLDN18 ITGB3 PNP ARHGAP45 CLDN4 MAB21L2 CTSH NFATC2 GDPD1 HEBP2 STX11 TBCE SKIC2 DPEP2 CHRND PODN SKAP2 NSG2 ITIH2 RXRA MEIS3 FGA HSPG2 SLC27A4 GRM7 RIPOR3 MYL3 CD83 FGD5 COL20A1 CHL1 TGFB3 NETO1 GNB2 ADI1 COQ5 SLC22A7 MYO1F ENO3 PIGL MALT1 NECTIN2 PRKCA ETFBKMT PSPC1 IGFBP4 NPBWR2 CACNA2D1 TTYH2 ISX PPDPF PRSS35 SLC51A IRF6 MGST2 SSTR2 LZTS1 EDN2 ATXN1 TAF15 TRIM25 PGGHG MKX DGKZ PTPRR SLC16A10 ZBED4 GJD3 PHF20 PLPPR1 HPGD TET3 IL13RA1 EXOC3L4 P2RX7 VWDE CD68 CYFIP2 ABR ITPKA DSP GFI1 BLVRA SALL3 KYNU PXMP2 RRM1 PLEKHA7 ALDOC TP53INP2 TUBA1C F7 AKR1B1 ROR2 ADAM33 ITGB1BP2 UPB1 CYP46A1 MEF2C DSTYK PLD1 REEP6 DCLK3 APCDD1 SOX9 RIPK4 LMO2 FAM162A BRAT1 IL15 PRKG1 MYOT COL1A2 PI16 PRRG4 ABHD3 NRN1 ARHGAP18 ELL ITPR3 EGFL7 ERFE TUBB6 LAMC2 TAL1 PDLIM5 SCARB1 CIDEC SLC7A10 DHFR CLEC11A BCAN ZNRF2 HJV LRRFIP1 LAMA3 TRAPPC1 OTOP2 KLHDC1 SPTBN2 ANK3 PLCH1 ADCY6 MAPK10 APBB1IP NEK6 TMPRSS15 CRHR2 ABHD12 HDAC2 TSPAN33 PALS1 SAXO6 EMP2 RRAS DIO2 H2AX PRKCB GPAT2 ANKDD1B GFUS NT5DC2 PIP5KL1 PABPC4 ZNF484 EN1 DPYS C1QL2 ZCCHC14 FRY RGS1 SEMA3B FABP7 SMOC1 TP53BP2 RGS5 BMPR2 DRC7 ADHFE1 S1PR5 PLB1 CAP2 UCP1 SDR42E2 CAMK2D ETV2 SLC47A1 FSD1 TACC1 BTG4 GJB1 KANK1 BCAT1 F2 MTSS2 SLC39A9 BMP2 POGZ PTCHD3 GNE CTHRC1 TNS2 ODC1 TSPAN7 ABCA4 HDAC1 FILIP1 COL6A2 FBXO32 SARS2 KCNMB4 TLL1 PCYT1B NIBAN2 AGT SLC35D1 GPNMB TGM1 CPED1 SLC7A8 ABCB1 YJU2 REL CACNA2D4 EPHA5 CCDC18 SEMA5B COL5A1 SNTB1 ERN2 SRL ECI2 SOWAHC SERPINC1 SAMD3 SCAMP5 LIG4 RNF213 BSCL2 WIZ GAMT MAPK13 MAGI1 CC2D2A FIG4 ARHGEF5 TMEM205 AKT3 AKIP1 ENKUR NIPSNAP1 L3HYPDH PLCD4 TEX2 PLCL2 GLB1L2 TECTB SOX8 PDGFRL LYL1 RYR2 EPHX2 ASPG EPHB1 RBBP4 CEBPA NKX1-2 SIPA1L1 JUN SH3KBP1 MRC1 MAPKAPK3 SLC13A5 NFATC3 PLA2G1B ERRFI1 SET CBFB PRXL2B FOXO3 BRI3BP NT5C2 SLC22A2 CREM AMBP FGL2 NSUN7 GABPB2 LRRC15 MGAT4C BAX CEP164 ACTR2 CAPN2 FAM20A MELTF CDC42EP1 CYSLTR1 HTR3A SARDH AVPR2 GRHL2 GTF2IRD2 CCDC3 SLC35F6 TAPT1 CCDC149 SORBS2 TNS4 ACOT11 PRKAG2 IDO2 GTF3C6 KDR NNT LMNA LSM14B COL5A2 MSN TBC1D7 PPM1H WDR90 COL12A1 ARRDC3 NCKAP5L SYNGR1 SOX17 LRCH1 PALM2AKAP2 SEPTIN12 ASB9 CFI WNK3 EML2 RCN3 GAL3ST2 CYB5R2 ADAMTS1 GXYLT1 OTOS UROC1 ECE1 ANXA1 RPS16 RASL11A RHOBTB1 RUNDC3A PPIC MNX1 ZC3H6 AFF1 PLBD1 KCTD12 RIPK2 PCDH17 MSS51 MYOC ADAP1 CDH17 ADGRL2 CLDN3 HSH2D FAM234A CORO1A PBX1 MED1 FBLN5 SLC9A1 TUBGCP5 TRIB1 ARSI SCGN LUZP2 HDAC9 KLHL22 CBFA2T3 MAP1B PRXL2A SNX16 GAS2 MSRB3 ARMC1 AKAP12 NXPE3 PPP2R3A TXLNB ARHGAP12 NR4A3 KRT18 SEPTIN5 FTCD KIF1A SFMBT2 UNCX TTN BBOX1 ZNF91 CMTR2 TCF15 SEL1L3 NSL1 LNX1 HNRNPH1 AS3MT COL1A1 CAMSAP2 SLC11A2 TRMU RAP1GAP2 ZNF541 SLC9B2 CLIP3 CYB5R3 TMEM54 GRM2 NUP54 HPSE MEF2D RNASET2 DYSF GLIPR2 GAPDHS SLC35A3 MGAT4A ELOVL6 EPHB3 ENPP2 THBS1 GSTT1 ANKH DPYD ERP27 WEE2 MACROD2 RXYLT1 KLHL41 PYGL WDR27 SSTR5 HHEX RFC2 NFASC WDR17 MICALL2 MCTP1 GLDN TMPO RILPL1 VAT1 PTGES OLIG3 GGA3 SULF2 KIRREL1 COL4A2 ACVR1 DRC4 RHOV MBP ZNF385D ACTC1 B4GALNT1 SNX27 PHOX2A ANGPTL2 ARMC9 G6PC3 ACVR2B PRKCH BIN2 KCNIP1 RNF151 TPCN1 ANGPTL1 VWA5B1 FSTL1 EVA1C CLDN19 SIRT3 COX4I2 BHMT TPGS2 FOXL2 TNNC2 OTOP3 TLX1 DACH1 CRLF3 SEMA3D DUSP6 NIM1K RGN FOXD3 COL4A1 ZBTB16 YES1 SPDEF GLRB ZEB1 CHCHD10 IER5L OBSL1 OS9 PDE9A CCNG1 VWA5A DBN1 PTTG1 OBI1 ADRA1B SLC38A8 RHEB RAB11FIP5 RPUSD1 RBMS3 PIGK CEP68 CLIP2 RIN3 SLX4 HIBADH MAML2 TUBA1A SLC28A3 THBS4 SLC2A9 KRT4 CALU HMX2 SLA2 ADRA1D MTMR7 DMRTA1 SEPHS1 PHLDA3 AMIGO1 KAZALD1 HYKK MYO5C ALDH1L1 KLF5 STAB1 TLNRD1 PCK1 CACNA1E HSD17B2 AMT SAMD9 TOB2 TANC2 FMN2 RASSF10 LRBA SLC26A1 CDC37L1 MUC5AC ATP2A1 BTD UBA3 TYRO3 NECTIN4 HAND2 NR5A2 TSPAN8 NEK1 ABCD1 TIAM2 COL6A6 ASB11 PDE6H DNAAF4 PDGFB ABCG8 S100P GPRC5C C3 NOL6 PRKRIP1 NRBP2 HELT SLC45A2 AMDHD1 GNPAT ETV6 NT5E GRB14 TUBB PPP1R9B GSTO1 ACOT7 TMEM132D MLANA CDCA7 CCDC125 PKLR TMEM223 SLC16A6 PDCD4 APOH ABCD2 USH1C SPAM1 NPEPL1 PNPLA8 MET CYP27C1 TMEM119 PDLIM4 PLXNA1 DPH2 OAZ2 LMO1 HPS1 TTC28 MYH10 S1PR2 EXOC3L1 AKTIP PAH ZBTB14 MSI2 LAD1 TCF7 GASK1A LPAR6 PRKCE CAVIN2 IGSF9 PDE1B GGA1 CDH12 IFI44 CDKN3 PRKG2 SLC35D2 FGB COL6A1 ECEL1 FYN CFAP36 MMP13 THEM4 SNX25 IRAK4 DDR2 APEX1 CERS2 MND1 NES KCNJ16 POLR2F PPP1R3G FETUB INO80 NDNF RBMS1 TMEM125 LPCAT1 CDX1 TPCN2 GTPBP4 MYOG PTPRS PDE7B GBX1 PTPRG MOCS1 LAMP2 MPP7 JAK2 H4C1 RASD1 COL4A6 SLC39A3 SULT6B1 DEF6 AADACL4 LRIT3 KRT8 CACNA1C ERBB3 HDDC2 IL1R1 THAP12 RNF220 TTPAL FGFR4 ME3 VGLL3 PCK2 POLM STK38L METTL25B DIAPH3 ISM1 KIF23 CCNB2 PDE2A SERPINA1 PRELID3B NFU1 HESX1 GRAMD4 SLC25A24 SDHAF1 NGFR DPP6 ADD3 TRPM2 MOG RAB3A STARD10 KLHDC7A TESC PPCS WDR43 ETNK1 COL9A3 BYSL CALR ETNPPL ARAP1 PKDCC SHISA4 PRPF39 REV3L DGAT2 KCNQ5 CASK SLC16A3 DPM3 TYMS CD59 XPO1 ENPP1 NUB1 CFH ZPLD1 SAR1B TMEM38A BIN1 PFKFB1 PCP4L1 IMPA1 CYTH3 PARP14 IRAG2 PITPNM3 AMN BLTP3A ARHGEF25 CSK SP5 N4BP3 ASGR1 FMO5 SLCO4A1 ACY3 UBE2O FNDC1 BACH1 PGBD3 G2E3 CCN6 GLMN IL17RE SDK2 TBC1D16 CILP SLC35F2 SEPTIN9 ARAP3 E2F4 SLC4A11 PAN2 NQO1 CMBL C1QL4 KNG1 GNAQ EGR2 GSR ECRG4 EMILIN3 CLIC5 EPHB4 MEIS1 EMILIN2 RASSF6 HGF H2AC1 HNF1A TENT5A
Column: 12864_2025_12220_MOESM1_ESM.xlsx-Table_S6-Gene_Symbol

Genes (460): TMPRSS15 MYOC PADI2 VGLL3 DDIT3 HAO2 SERPING1 DHH ASB16 GPC1 POLR3GL SOWAHC IER3 MYBPC2 CLEC18A ADCY2 CLU MACROH2A1 CHKA HMGCS1 CAND1 RIF1 IFFO2 TSPAN7 VCAN STAP1 CCNG1 PINK1 OTC KANK4 SGK1 ADAMTS1 MSMO1 SPATA4 THNSL1 TRIM2 C1QL4 FGF1 IRF9 LRRN1 AFAP1L2 COLGALT2 NANS JAG2 AACS RYR2 TENT5A ZCCHC14 TAF15 SLC41A3 MRTFB CASTOR1 P2RX3 SAMD9 RBL2 FMNL1 HOMER2 VKORC1 CAVIN1 RAD21L1 COL8A1 RASL11B UGP2 PRKCH GAS2 PNP RYR3 CD86 COL6A3 FLG ERFE SLC47A1 OTUD1 PLXDC2 VWA1 MGST2 CFI TUBB PTCHD3 CYSLTR1 EVA1C ATF3 BBX DDIT4L ANK3 TM7SF2 GMPR RORA FDPS PAH PCYT1B DRC7 NFE2L1 FAXDC2 PAICS IMPA1 CEACAM1 HAVCR1 DAW1 TNFRSF6B HTRA1 SDS ST3GAL4 RPL3L ZNF541 NPNT LTBP2 KCNA7 TIMP3 LIM2 SLC18B1 DHCR24 HMGCR CILP2 GRN PARVB PPAT PRDX6 TECPR1 LEP CIDEB PRPF38A BCL3 EEF1A1 RAMP1 F5 CDX4 KIF16B PDLIM5 LMNA VAMP1 SLC51A CTSH FNDC1 PLEKHN1 DHRS7C CHRNG NSDHL FOSL2 RGS2 ANXA6 MMP9 SLC43A1 MYO7A SCN2B HLF TMEM43 SLC26A3 SOX4 JCAD LSS CALCRL PRIM1 ATOH7 NNT TC2N CGN VDAC2 SDHB PI16 DUSP2 JUND MOCOS SMCHD1 ITIH3 REL CCR6 CD68 CMBL SCG5 ATIC GOT1 TMEM150A PLAT GABARAPL2 FAM167A FGFBP1 POPDC3 NETO1 NSL1 COL17A1 SMYD2 OSGIN2 DEF6 PRXL2B PLB1 AMPD1 EHD2 FOS GLS ZMYM4 DUSP8 DSCAML1 CCN1 CHRNB1 LARP4 BLVRA MEDAG H1-0 TM4SF5 SPATA1 RRAD DHPS ATXN1 BCL6 PARP14 TSPAN11 PRKG1 CSRP1 KCTD12 TNFRSF1A SLC46A2 ECRG4 MALT1 PFKM GRB14 SACK1F MSRB3 ESM1 NUDT6 PFAS TRIB1 REV1 STS PM20D2 CP NR4A1 GYS2 CAPN3 CD209 ARGLU1 LSP1 NMS BDH1 LIG4 TNC GLOD5 MAFK BCL2L1 METRNL CRHR2 LRRC3 LIG1 LRRC19 SNX14 ALDH1L2 BBC3 CCL19 FSTL3 EMILIN1 BCL6B PCK2 FBXL22 SMTNL2 FBXO43 LCTL NECTIN2 GALK2 DUSP14 PRKCQ CBX7 MMP13 SLC39A1 RND1 FANCI TM4SF1 MYOF OLFML2B ATXN7L2 IKZF3 DHRS1 MVP FDFT1 USP6NL KLHL41 SATB2 DKK3 SIRT3 PECAM1 KCNK18 SYT1 RHBDF1 B4GALNT2 SC5D HUNK TAGLN ZUP1 GJB1 VTN SUSD6 FBP2 IL22RA2 CYB5R3 ADGRG2 PDGFB KANK3 ATG16L2 MUC5AC CYTL1 RNF24 NCEH1 ABTB1 C4B WDSUB1 MGST1 DUSP5 VDAC3 SLC16A3 CPNE4 PKLR BTG3 SESN2 CTRL GSTO1 COL1A1 GAB1 TMEM255A EBP CCDC80 IL13RA1 GAPDH GRB10 DYSF APAF1 JARID2 XRCC5 EGR1 SSPN STRC NEURL3 CFB SQLE LAMB3 SLC4A4 SWAP70 MYADM DDX11 TNNI1 CERT1 COL8A2 GADL1 SOCS3 GPX3 LIMK1 LDLR FMO5 TLCD3B ADSS1 TRIB3 GLIPR2 PCDH8 COL9A1 TGM2 CD247 PCGF5 RGS16 STARD13 STMN4 RECQL4 CREM RAPGEF5 PHOSPHO1 DMPK ZCCHC9 THSD4 SNX16 F8 PTH1R CD40 PRSS35 APOH DHCR7 LGALSL C2CD4C RNGTT SLC2A4 THBS1 SCX EPDR1 SCG2 ASB2 UPP2 PRKD2 ACSS2 STAT6 R3HDML UGT3A2 CALR THBS2 TBC1D31 TMBIM1 STAT4 DERL2 CD59 EMILIN2 DTNB G6PC2 MYOM3 ACMSD TPD52L2 MYOT GLDC C1QTNF5 PHLDA3 LRTOMT CYP51A1 MMP19 PPM1K F2RL2 IFT25 BDH2 PRKACA PIMREG ERRFI1 CDC45 RPS16 DCN ACTA2 STRA6 MPEG1 AMDHD1 GCDH CCDC40 ADK SLC39A4 LNX1 CFH IFI44 CEBPD MDM2 PRDM1 CYP46A1 TMEM179B ADAMTSL1 TSPAN8 TPPP3 MASP1 PBXIP1 PDLIM2 FZD3 COQ8A ADAMTSL5 CHGA TCTN2 ABHD5 ALPK1 FOXO3 LPAR3 MCAM NFKB2 EMILIN3 C4A DDIT4 CLSPN MPDU1 TNXB CHRNA1 CFAP91 GEM POPDC2
Column: 12864_2025_12220_MOESM1_ESM.xlsx-Table_S7-Gene_Symbol

Genes (77): SOWAHC ADAMTS1 MYOT SIRT3 CD68 PHLDA3 ZNF541 CTSH NETO1 PRSS35 MALT1 ATXN1 PRXL2B CFH LIG4 PRKG1 NECTIN2 LNX1 MMP13 PCYT1B ZCCHC14 EMILIN2 GAS2 PRKCH FNDC1 ERFE KLHL41 MUC5AC TUBB ANK3 CREM AMDHD1 TAF15 TSPAN7 CYSLTR1 DEF6 PKLR DRC7 PI16 ECRG4 SNX16 SLC16A3 PTCHD3 NNT TMPRSS15 SLC47A1 PDLIM5 RPS16 IL13RA1 CD59 COL1A1 GSTO1 FOXO3 EMILIN3 REL C1QL4 VGLL3 CYP46A1 PCK2 CCNG1 GRB14 TRIB1 LMNA IFI44 CRHR2 CYB5R3 PAH MGST2 PNP NSL1 PDGFB CFI IMPA1 EVA1C MSRB3 DYSF CMBL
Column: 12864_2025_12220_MOESM1_ESM.xlsx-Table_S8-Unnamed_2

Paper: PMC12593797
